Paper: PMC13591877
Gene lists read by software from the paper's tables and supplementary files (Rummagene). Names were converted to human gene symbols, whatever the organism studied; row order is not kept.

Column: v1.xml-Table_1-Gene
Genes (63): TGFB2, TIMP2, CDH2, CTNNB1, RHOB, CDKN2A, FN1, IFNA1, SMAD2, TGFBR3, VEGFA, RB1, CD59, AKT1, VIM, ERBB2, MYLK, LAMA1, TGM2, WNT5B, EGFR, HPRT1, MET, NOTCH1, ESR1, TIMP3, SFRP1, RAC1, CDH11, TNF, TGFB3, MMP9, SERPINH1, APC, CCN1, HIF1A, WNT5A, VWF, TWIST1, SERPINE1, MMP2, IL6, VCAM1, MYL9, CHD4, TP53, KDR, IL18, COL4A1, HGF, TGFB1, IGF1, CD44, STAT3, SOX10, ITGAV, CDH1, TGFBR1, LOX, AREG, CXCL8, GAPDH, NF2

Column: v1.xml-Table_2-Mel-treated_EPCs_compared_to_Control
Genes (25): MYL9, APC, CDKN2A, VIM, SFRP1, MYLK, AREG, SERPINH1, TGFBR3, COL4A1, NF2, CHD4, RHOB, CCN1, VCAM1, RB1, TP53, MET, CDH11, LAMA1, TGM2, CD44, TGFB1, IL18, LOX

Column: v1.xml-Table_2-Unnamed_2
Genes (22): SERPINE1, WNT5A, CTNNB1, NOTCH1, CD59, FN1, HPRT1, TGFB2, MMP2, ESR1, TWIST1, ITGAV, TGFB3, SOX10, SMAD2, MMP9, RAC1, CDH1, WNT5B, EGFR, CDH2, STAT3

Column: v1.xml-Table_3-Mel-treated_EPCs_compared_to_Control
Genes (14): KDR, TIMP3, HGF, HIF1A, VEGFA, TNF, IL6, AKT1, TGFBR1, IGF1, ERBB2, IFNA1, CXCL8, TIMP2
